Gene lists read by software from the paper's tables and supplementary files (Rummagene). Names were converted to human gene symbols, whatever the organism studied; row order is not kept.

Genes (11): CCL2, ICAM1, IL6, MMP1, MMP10, MMP11, MMP2, MMP8, SELE, TIMP1, TIMP2
Column: 12964_2024_1594_MOESM1_ESM.docx-1-Target_gene

Paper: PMC10988825
